Paper: PMC12863777
Gene lists read by software from the paper's tables and supplementary files (Rummagene). Names were converted to human gene symbols, whatever the organism studied; row order is not kept.

Column: medi-105-e47306.nxml-Table_3-Gene_name
Genes (11): BCL2A1, CA9, CYP1A1, EGFR, ITGB2, LCK, LGALS3, MAP3K5, MAPK10, MMP8, UGT2B7
